Gene lists read by software from the paper's tables and supplementary files (Rummagene). Names were converted to human gene symbols, whatever the organism studied; row order is not kept.

Genes (314): AADAC, ABCB10, ABCB6, ABHD6, ACP5, ACSBG1, ACSF2, ACSL1, ACSS3, ADAMTSL5, ADGRL2, ADORA2A, ADPRHL1, ADRA1B, ADSS1, AGBL5, AGPAT4, ALDH1A1, ALG12, AMPD3, ANGPTL4, ANXA5, AOAH, APMAP, APOA1, ARL10, AS3MT, ASAP3, ASNS, AXIN2, AXL, BACE2, BAIAP2, BASP1, BEST1, BPNT1, BRD2, BSG, C4orf33, C5AR1, CA5A, CA6, CAMK2G, CASZ1, CCDC71L, CCDC85C, CCL26, CCNJ, CDC42EP1, CDCP2, CDHR3, CDIP1, CDKN2B, CDT1, CELA2A, CEMIP, CENPU, CHD5, CHPF, CHST13, CIDEC, CITED4, CLDN2, CLTA, CNDP2, COL18A1, COLEC10, COLGALT1, COQ10A, COQ6, CORO2A, CPEB3, CPN1, CPNE8, CRELD2, CRHR2, CROT, CTSO, DCLK3, DENND2B, DESI1, DHRS3, DMXL2, DNM1, DOCK5, DOK1, DPYD, DRC5, DUSP22, DUSP4, DYNLRB2, DYRK3, DZIP1L, EGFR, EHBP1, ELOVL1, EME1, EMID1, ENPP2, FABP7, FAM13A, FAM174C, FAM219A, FASN, FBXO32, FGFRL1, FNIP1, FRMPD3, FUCA2, FYCO1, GART, GBA2, GJB1, GLB1L, GLRX, GNG2, GOLGA4, GPC3, GPC4, GPX4, GREB1L, HACD2, HDAC10, HIGD1C, HKDC1, HMGCLL1, HPRT1, HPS1, HSD17B1, HSDL1, IFI27L2, IFT22, IL13RA1, IQGAP2, IQUB, ISCU, KAT6B, KCNK17, KCNMB1, KCTD1, KDSR, KLHL7, LHFPL3, LIMK1, LIMS1, LRP5, LRRC59, LRRC66, MAB21L2, MAF, MAFB, MAGI1, MANSC1, MAPK12, MARCO, MBP, MCF2, MDK, ME1, MERTK, METTL21A, MFN2, MFSD2A, MGAT5B, MICALL2, MINPP1, MPV17, MRTFB, MS4A4A, MXD3, MYDGF, MYO7A, NAP1L1, NCALD, NELL2, NMNAT3, NOD1, NPC2, NR2F1, NR2F2, NR5A2, NRG4, NRXN1, NT5C3A, NT5E, NTM, NXN, OAF, OSBP2, P2RY13, P3H4, P4HB, PAM, PAPSS2, PARP16, PAWR, PCP4, PCYT1B, PDCD1LG2, PDE4B, PFKFB2, PGAP4, PGGHG, PGM2, PGRMC1, PHACTR3, PIGM, PIK3R6, PLA2R1, PLCXD1, PLXNB2, PNPLA3, POR, PPFIA2, PPID, PPP1R3B, PPTC7, PRKCQ, PRMT1, PRODH, PSD2, PTGR1, PTPRU, PTS, PYGL, QPCT, RAB31, RAD51B, RASA4B, RASL10B, RBM24, RBM38, REEP1, RHPN2, RIC3, RNASET2, RNF130, RXRG, SCARB1, SCD, SCG5, SCPEP1, SELENOW, SEPTIN2, SERPINF1, SESN2, SGK3, SGPL1, SH3D19, SH3PXD2B, SKA1, SLC12A7, SLC16A3, SLC20A1, SLC25A22, SLC29A1, SLC29A3, SLC2A5, SLC35F6, SLC37A2, SLC38A7, SLC41A1, SLC41A2, SLC45A3, SLC47A1, SLC49A3, SLC66A1, SLCO2A1, SNX8, SOX5, SPTAN1, SPTB, SRF, ST3GAL6, STON2, SUCLA2, SUCNR1, SULT1E1, TEX14, TGIF2, THRA, TKTL1, TLE1, TMCO4, TMEM106C, TMEM123, TMEM14A, TMEM150C, TMEM260, TMEM35B, TMEM38A, TMPRSS4, TMSB15B, TNFAIP2, TOP1MT, TPRA1, TRAF3IP2, TRAK2, TRIM35, TTYH1, TVP23A, UAP1L1, UBXN2A, UGDH, ULK1, USP35, USP6, VMP1, WDFY4, WDR64, WIPF3, WNT5B, XKR5, ZDHHC13
Column: mmc8.xlsx-RMC-Unnamed_8

Genes (197): ACOT13, AFG2B, ANKRD27, ATAD2B, ATPSCKMT, BDH2, BMP5, C19orf12, C22orf23, CAMSAP2, CASS4, CCDC40, CD99L2, CDH23, CDK6, CDKN1A, CEP57, CEP97, CFAP57, CHCHD7, CHST9, CNOT10, CNTD1, CNTFR, CSF1, CYLD, DBF4B, DCLK2, DCP1A, DCP2, DDIAS, DHRS12, DHX29, DICER1, DIP2B, DLC1, DNAI2, DZANK1, EDA, EEF1D, EEIG1, EEIG2, EEPD1, ELK4, ENKUR, EP400, ETFBKMT, EXT1, FAM222B, FAM78B, FBXL4, FOLH1, FST, FZD4, GABRR2, GAK, GAREM1, GCNA, GFRA2, GGPS1, GJA3, GNA12, GNRHR, GPATCH2L, HIPK3, HPSE2, HTR7, ID3, IGFN1, IL11RA, INCENP, ITGA2, ITGB3, ITPK1, JAKMIP1, JMY, KANK4, KATNA1, KBTBD8, KIF14, KIFC2, KLHL11, KRT7, KRT80, LCA5, LIN54, LINS1, LRCH2, LRRC34, LTK, MFGE8, MICU3, MLXIP, MSRA, MTF1, MYBL1, N4BP2, NAALAD2, NANS, NBEAL1, NDC1, NIPAL3, NLN, NME2, NPM2, NUDT8, NUP98, OGFR, OVOL3, PACSIN2, PDZK1IP1, PFDN1, PIAS4, PIGA, PIKFYVE, PINX1, PITX2, PJA2, PKNOX1, PLCXD2, PLPP1, PLPP3, PLXDC1, PLXND1, PMS1, POGLUT3, POU2F1, PPP1R21, PRPSAP1, PSD, PTPRE, PXDC1, PYCR3, PYROXD2, QRICH2, RAB11FIP5, RAB30, RAB4A, RESF1, RGS2, RICTOR, RNH1, RPA3, RPS6KA6, RSPH10B, SDC2, SDK2, SELENOM, SELP, SERF2, SHPRH, SIX5, SKA3, SLC16A6, SLC16A8, SLC25A24, SLC25A42, SLC36A1, SLC7A4, SLCO2B1, SLX4IP, SMPDL3A, SNAP47, SPAG9, SPRY4, STAB1, SUSD3, SYTL3, TACC3, TADA1, TADA2B, TAF4B, TBXT, TGFBRAP1, TM7SF3, TMEM120A, TMEM135, TMEM255A, TMEM9, TMLHE, TOPORS, TRIM41, TTF2, UBAP1, UBN2, ULK2, URB2, USF3, USP31, USP38, VPS18, WDR27, WTIP, ZBTB41, ZFAND2A, ZNF185, ZUP1
Column: mmc8.xlsx-RMC-Unnamed_9

Genes (470): A4GALT, AASS, ABLIM3, ACACB, ACER2, ACVRL1, ADAMTS1, ADAMTS15, ADAMTS4, ADAMTS9, ADCY6, ADGRF5, ADGRG1, ADGRL4, ADM, ADPRH, AGTR1, AKAP12, AKAP7, AKT3, ALCAM, ALDH18A1, AMOTL2, ANGPTL2, ANK3, ANKIB1, ANKRD10, ANKS1A, ANKS6, ANO5, AOX1, APBA1, APBB2, APOLD1, AQP3, ARAP3, ARHGAP21, ARHGAP31, ARHGEF4, ARHGEF9, ARL15, ARL4C, ARMC7, ARSH, ASPH, ASPM, ATF3, ATP1B1, ATP1B3, ATP1B4, ATP2B4, BCL2, BEST4, BHLHA15, BIRC5, BMI1, BMP6, BMPER, BTBD8, CA4, CA8, CABLES2, CACYBP, CALCRL, CALHM5, CAPN11, CASKIN2, CAST, CAV1, CAV2, CAVIN1, CAVIN3, CCDC57, CCDC80, CCDC85A, CCM2L, CCN1, CCN2, CD74, CDC42BPA, CDH13, CDH5, CENPQ, CFAP92, CGN, CH25H, CHMP4C, CHRM4, CHST7, CLEC14A, CLEC3B, CLIC4, CLIP1, CMTM6, COL12A1, COL4A1, COL4A2, COL8A1, COLEC12, COMP, CPS1, CRIM1, CRIP1, CRISPLD1, CSPG4, CSRNP1, CTIF, CTTNBP2NL, CYTH3, CYYR1, DAAM1, DACH1, DDIT4, DENND2A, DHH, DIPK1A, DIPK2B, DISP3, DNAAF9, DNAH10, DNAL1, DOCK4, DOCK9, DRC3, DUSP1, DUSP8, DYSF, EBF1, EBF3, ECE1, ECSCR, EFCC1, EFNB2, EGFL7, ELF3, ELFN1, ELK3, ELOVL7, EMILIN2, EMP2, ENDOD1, ENG, EOGT, EPHA2, EPHB1, ERG, ERICH3, ERMP1, ETS1, EVL, FABP3, FABP5, FAM135A, FBN1, FERMT2, FGR, FHL1, FHL3, FILIP1L, FKBP9, FLT1, FLT4, FNDC1, FRMD4A, FSTL1, FZD6, FZD8, GAB2, GADD45G, GALNT18, GASK1B, GGT5, GJA5, GNG11, GPC1, GPM6B, GPR55, GPT2, GPX7, GRHL3, GRIA3, GSTO2, GUCY1A2, GYPC, HEG1, HEY1, HIC1, HK2, HLF, HLX, HORMAD2, HOXB4, HS3ST1, HSPG2, HUNK, HYAL2, IL7, INAFM2, ITGA1, ITGA5, ITGA6, ITGB1, ITPKC, ITPRIP, ITPRIPL2, JAG2, JCAD, JPH3, JUN, JUP, KANK3, KCNH2, KCNJ15, KCNJ2, KCNK7, KDR, KITLG, KLF2, KLF6, LAMA4, LAMA5, LATS2, LDB2, LEKR1, LGR5, LHX8, LIMS2, LMTK1, LOX, LOXL1, LOXL3, LPIN2, LRFN5, LRRC17, LRRC32, LRRC70, LRRC8C, LTBP2, LYPD1, MAFF, MAK, MALL, MAOA, MAP7, MAPK4, MCF2L, MDH1B, MECOM, MEOX2, MFAP5, MGAT4D, MGP, MID2, MMD2, MMP28, MMRN2, MOGAT1, MPND, MPP2, MRAS, MSN, MSRB3, MTCL1, MTCL2, MYCT1, MYH9, MYO1A, MYOC, MYORG, NAGA, NAV1, NBEA, NFATC1, NHERF2, NIBAN2, NKAIN4, NOTCH1, NOVA1, NOX4, NPR2, NPR3, NR1D2, NR4A1, NR4A3, NREP, NRP1, NTN4, NUAK1, ODAD4, OLFML2A, P2RY14, PALM, PALM2AKAP2, PARVG, PCDH12, PCDH18, PCDH19, PCDHA1, PCDHGC3, PDE9A, PDGFB, PDGFD, PDK4, PDLIM1, PDZD2, PECAM1, PHACTR2, PHLDB1, PIEZO1, PIGR, PIK3IP1, PKD1, PKDREJ, PLAC9, PLCD4, PLCH2, PLEKHA6, PLEKHG5, PLIN5, PLXDC2, PMP22, PODXL, POU2AF1, PPFIBP1, PPP2R2B, PPP2R3A, PRKAR1B, PRKAR2B, PRSS35, PRTG, PTGFR, PTPN3, PTPRB, PTPRM, PTPRR, PXDN, PXYLP1, QSOX1, RAB11FIP2, RAPGEF3, RAPGEF4, RAPGEF5, RASD2, RASGRP1, RASSF1, RASSF3, RASSF9, RBPMS, RCAN1, RCBTB2, RFLNB, RGCC, RGMA, RGS3, RGS4, RIPOR1, RNF144A, RNF152, ROBO4, ROCK2, ROR2, RTN1, RTN4RL1, RUSC2, S100A10, S100A14, S1PR1, SACS, SASH1, SDC3, SDCBP2, SEMA3F, SEMA3G, SEMA6A, SEMA6C, SEPTIN4, SERTAD4, SH2D3C, SH3BGRL2, SHANK3, SHE, SIK1, SIPA1, SLC14A2, SLC16A12, SLC16A4, SLC22A4, SLC23A1, SLC39A13, SLC7A11, SLC9A1, SMAD7, SNTA1, SOX7, SPATA46, SPRY1, SPRY2, SPRY3, SPTBN1, ST3GAL2, ST6GALNAC2, STARD13, STARD9, STRBP, STRN, SVEP1, SVOPL, SYDE2, SYNE2, SYNGAP1, TACC1, TAGLN2, TAMALIN, TCF4, TCIM, TEK, TET2, TGFBR2, TGFBR3, TGM2, THBS1, THSD1, TIE1, TIMP3, TINAGL1, TJP1, TK1, TLR3, TMC5, TMEM132E, TMEM204, TMEM26, TMEM47, TMTC1, TMTC2, TNFRSF19, TNFRSF25, TNS1, TNS2, TNXB, TOP2A, TOR1AIP1, TP53I11, TPM2, TRIB2, TRIM47, TRPC6, TSPAN18, TSPAN4, TSPAN7, UPP1, USHBP1, USP3, UTRN, VWA1, VWF, WFDC1, WSCD1, WWC2, WWC3, WWTR1, YWHAH, ZBTB32, ZBTB39, ZBTB47, ZFPM2, ZNF366, ZNF385B, ZNF521, ZYG11A
Column: mmc8.xlsx-RMC-Unnamed_10

Genes (104): ABCG1, ABLIM2, ACBD5, ACCSL, ACOX1, ADAMTSL3, ALDH3A2, ARHGAP36, ASIC1, BCL11A, BST1, BTC, C4A, C6orf89, C8G, CAT, CD164L2, CDA, CDK2AP1, CELSR2, CIDEA, CLBA1, CMBL, COX8A, CRB2, DBI, DDX11, DHRS7, DMD, DSP, ELAVL4, ENTPD3, EPHA7, EPS8L2, EZR, FGF12, FMO3, FRAS1, FREM1, G6PC1, GCGR, GGCT, GPR17, GRAMD1B, HACL1, HIP1R, HMCN1, HPD, HS6ST1, HSD17B4, IDH1, IFRD1, IGSF9B, ILDR2, INSIG2, ITGB8, KCNA2, KCNQ5, KREMEN1, LEF1, LRRC27, MAN1A1, MGST1, MIDEAS, MN1, MOCS1, MTFR1, NDNF, NGEF, NLGN3, NXPH2, P2RY4, PDE4D, PRRT1B, PURA, RALY, RARB, RASD1, RHPN1, ROR1, SARM1, SCP2, SDSL, SEMA5A, SEMA5B, SERP1, SHROOM3, SLC25A10, SLC2A12, SOD1, SSBP2, STOML3, SYT6, THRSP, THSD4, TMT1A, TNFRSF11B, TOM1L1, TRABD2B, TSPAN13, TTPA, UCHL1, VAT1L, VIPR1
Column: mmc8.xlsx-RMC-Unnamed_11

Genes (109): ACTL6A, ADRA2C, AKR1A1, AKR1D1, ALG9, ALKAL2, ALKBH8, ARHGAP40, ASMTL, ATP2A3, BIN2, BPNT2, CBR4, CBX4, CINP, COL26A1, CPNE4, CXXC5, DOP1B, DTD2, EARS2, EHD3, ELF1, ERAP1, ESAM, FAM177A1, FASLG, FPGT, FSTL4, GATA2, GBP1, GLB1L2, GP1BB, GSTCD, GTPBP10, GTPBP8, HHAT, HPSE, HSPA14, IARS1, INHBB, KDM1B, LCMT1, LYG2, LYPLAL1, MAD1L1, MBNL1, MCL1, MED13L, METTL22, MIEF2, MTCH1, MTURN, MYB, MZT1, NABP1, NAF1, NGF, NKIRAS1, NOG, NOS1AP, NOX1, NSUN3, NTPCR, NUDT2, NYX, P2RX7, PACSIN3, PDCD11, PDZD7, PFKFB3, PMAIP1, PPP2R2C, PSME1, PSME4, RAB26, RFC4, RNF19B, RNF2, SBNO2, SDAD1, SEC61A2, SEPTIN12, SESTD1, SGK1, SH2B1, SHQ1, SLC6A6, SLC7A1, SMARCD3, TADA2A, TENT5A, TERF2IP, TM4SF19, TMEM177, TP53I3, TRMT44, TSEN15, TTC27, TTC9, TUSC1, UBE2QL1, UNC13D, VPS37D, WFS1, WNT2B, WRNIP1, WWOX, XRCC6
Column: mmc8.xlsx-RMC-Unnamed_12

Genes (778): A2M, AADAT, ABAT, ABCA12, ABCA8, ABCB1, ABCB11, ABCC1, ABCC2, ABCC6, ABCD3, ABTB2, ACAA1, ACACA, ACAD11, ACAT1, ACAT2, ACE, ACKR2, ACKR3, ACLY, ACO1, ACOT7, ACOX2, ACOX3, ACSBG2, ACSL5, ACY1, ADAMTS13, ADAMTS8, ADAP1, ADCK5, ADD3, ADH1C, ADH6, ADHFE1, ADK, ADORA3, ADSL, AFMID, AGMAT, AGMO, AGPAT3, AHCY, AIG1, AK4, AKAP5, AKR1B1, AKR1B10, AKR7A2, ALB, ALDH2, ALDH7A1, ALDH9A1, ALDOB, ALG14, ALPG, ALPI, AMACR, AMDHD1, AMT, AMY1A, ANAPC5, ANKRD33B, ANKRD39, ANO3, ANO6, ANPEP, ANTKMT, AP1AR, AP1S3, APOA4, APOA5, APOB, APOC3, APOD, APOF, APOH, AQP11, AQP9, ARFGEF2, ARHGAP11B, ARHGAP39, ARHGEF10, ARHGEF16, ARMC9, ARSB, ASB13, ASPA, ASPG, ATIC, ATP11A, AWAT1, B3GNT2, B4GALNT3, B4GALT6, BAAT, BACH2, BAMBI, BBOX1, BCAR3, BHMT2, BKGD, BPHL, BST2, BTBD17, C11orf52, C12orf57, C1R, C1S, C1orf53, C2, C2CD4A, C3, C4A, C5, C6, CABLES1, CACFD1, CACNG4, CALML4, CAMK1D, CAMK2N1, CAMKK2, CAPN3, CARD10, CASP6, CASP7, CBS, CBX2, CCDC9B, CD34, CD81, CD93, CDCA7L, CDK14, CDK18, CDKN2A, CEBPB, CELF5, CEPT1, CFAP184, CFI, CHKA, CHLSN, CLDN1, CLDN15, CLDND1, CLIC2, CLMN, CLRN1, CMTM8, COL23A1, COMTD1, CP, CPNE2, CPQ, CPT1A, CRELD1, CRYL1, CRYM, CSAD, CTBP2, CTBS, CTH, CYB5R2, CYGB, CYP2D6, CYP2U1, CYP2W1, CYP46A1, CYP4F11, CYP51A1, CYP7B1, CYSTM1, DAAM2, DAB1, DAO, DAP, DCTD, DCXR, DECR1, DECR2, DHCR7, DHFR, DHRS13, DHRS4, DIO1, DLL1, DMGDH, DNAH9, DNAJC17, DOLPP1, DRAM2, DRC2, DRD1, DRD3, DUOXA2, EBAG9, ECI2, EDARADD, EFCAB14, EGLN1, EHD4, EHHADH, ELAPOR2, ELMO3, ELOVL5, ELOVL6, ENDOG, ENHO, ENPP6, ENTPD8, EPHA8, EPHB2, EPHX1, EPHX2, ERG28, ERP29, ESR1, ESYT3, ETNK2, ETNPPL, EXPH5, F10, F2, F5, F7, FA2H, FADS1, FADS2, FAH, FAM107A, FAM110A, FAM110D, FAM117B, FAM131B, FAM149A, FAM167A, FAM20A, FAM234A, FANCL, FBLN1, FBP1, FCHSD1, FDFT1, FDXR, FERMT1, FGA, FGB, FGFBP2, FGFR4, FGG, FKBP11, FLT3, FOLR3, FOXO4, FOXP2, FPGS, FSTL3, FZD3, GABARAPL1, GADD45A, GALE, GALK1, GALM, GALNT15, GAMT, GAS7, GATA6, GBE1, GCH1, GCNT7, GCSH, GDAP1L1, GDF15, GDF6, GFRA3, GGACT, GGH, GGT7, GHR, GJC3, GK2, GK5, GLCCI1, GLDC, GLI1, GLTP, GLUL, GM2A, GNE, GNMT, GOLIM4, GORASP1, GPHN, GPLD1, GPR146, GPR21, GPRC5C, GPSM1, GRAMD1C, GRB14, GRK5, GSN, GSTA2, GSTA4, GSTM2, GSTZ1, H3C15, HACL2, HAL, HAO1, HBEGF, HDAC7, HGD, HHEX, HHIP, HIVEP3, HK1, HMGCL, HMGCS1, HMGCS2, HMOX1, HNF1A, HNMT, HPGD, HPGDS, HPX, HS1BP3, HS3ST3A1, HSBP1L1, HSD17B12, HSD17B13, HSD17B7, HSDL2, HTR1D, HYAL1, HYI, IDI2, IFFO2, IFNLR1, IFTAP, IGDCC4, IGF2BP2, IGFBP4, IHH, IL13RA2, IL1R1, IL1RAP, IL22RA1, IL22RA2, IL36R, IL6R, IL7R, IMMP2L, INHBA, INPP5J, INSIG1, IRF6, ITGB5, ITIH2, ITIH3, JMJD7, KANK1, KCNA3, KCNN3, KCNT2, KCTD10, KDF1, KHK, KIAA1755, KIAA1958, KIF1A, KIF3C, KLB, KLC1, KLHL14, KNG1, KRTCAP3, KYAT1, L2HGDH, LCA5L, LCAT, LDHA, LGALS2, LGR4, LMAN1L, LMBR1L, LMF1, LOC102724197, LPGAT1, LPL, LRAT, LRP11, LRP4, LRRC15, LRRC23, LRRC61, LRRC8D, LSS, MAMDC2, MAMDC4, MAP3K13, MAP3K7CL, MAPK13, MAPRE2, MARK1, MARVELD1, MARVELD3, MASP2, MAT1A, MC5R, MCAM, MCFD2, MCOLN2, MCTP2, MCUB, MDFIC, MEF2A, MEI1, MELTF, METTL27, MGAT2, MGAT5, MID1, MID1IP1, MLXIPL, MMAB, MMEL1, MOCS2, MRAP, MRC1, MRPS6, MSMO1, MSRB1, MST1, MT3, MT4, MTARC1, MTERF2, MTHFD1, MTHFS, MTMR11, MTMR7, MTR, MTSS1, MUSK, MVK, MXRA5, MYCL, MYO10, MYO1B, MYO5C, MYO7B, MYOF, NAALADL2, NADK2, NAPRT, NAXD, NCEH1, NDEL1, NDFIP2, NFATC2, NHLH1, NHSL2, NHSL3, NIPSNAP1, NIPSNAP3A, NMRAL1, NMRK1, NOS1, NPNT, NPTXR, NQO1, NR0B2, NR2F6, NR4A2, NSDHL, NSG2, NT5C2, NT5C3B, NT5DC4, NTSR1, NUDT1, NUDT12, NUDT15, NUDT19, NUDT5, OIT3, OLFML3, OMA1, ONECUT3, OSBPL10, OVCH1, P2RX4, P2RX5, PAFAH2, PAICS, PALM2AKAP2, PALMD, PAPLN, PAQR7, PBLD, PCBD1, PCBP4, PCDH1, PCDH20, PCK2, PCSK6, PCYOX1, PDIA5, PDXK, PEAK1, PEBP4, PECR, PEMT, PEPD, PFKL, PFKP, PGM1, PGM2L1, PGPEP1, PGPEP1L, PHGDH, PHLDB2, PHYHD1, PI4K2B, PIANP, PIGC, PIP5K1B, PISD, PITPNM1, PKIG, PKLR, PLAT, PLCB4, PLG, PLPPR5, PMM1, PNPO, PPA1, PPARA, PPARD, PPAT, PPDPF, PPDPFL, PPM1M, PPP1R3D, PRDM16, PRKACA, PRLR, PROC, PROS1, PRPS2, PRRG4, PSAT1, PSPH, PTER, PTGES, PTGS1, PTH2R, PTP4A3, PTPN13, PYCR1, QDPR, RAB11FIP4, RAB17, RAB22A, RAB40B, RAB43, RALGAPA2, RAPGEFL1, RARRES2, RBBP8, RBKS, RBM11, RBM47, RCL1, RDH10, RDH16, RDH8, RFK, RFX2, RGS8, RGSL1, RHOBTB1, RHOF, RHOU, RIDA, RILPL2, RIPK3, RMDN2, RNASEL, RNF128, RNF217, RNF223, RRBP1, S1PR3, SAMD11, SARDH, SARS1, SATB1, SC5D, SCCPDH, SCN3B, SCN4A, SCRN2, SDR16C5, SDR42E1, SEC14L1, SEC14L2, SEC14L3, SEC16B, SEC24D, SELENOI, SEMA3C, SEMA3D, SEMA4B, SEMA4D, SEMA4G, SERPINC1, SERPIND1, SERPINF2, SERPING1, SERTM1, SETD9, SFRP1, SFT2D2, SFXN1, SFXN2, SFXN5, SGCG, SGMS2, SH3TC1, SHMT1, SHROOM1, SIGMAR1, SIX1, SLC12A2, SLC16A2, SLC16A5, SLC18A2, SLC19A1, SLC22A16, SLC22A5, SLC25A1, SLC25A13, SLC25A33, SLC25A36, SLC25A47, SLC27A2, SLC27A4, SLC2A14, SLC31A1, SLC35A3, SLC38A4, SLC46A1, SLC47A2, SLC4A10, SLC4A4, SLC4A5, SLC52A3, SLC5A3, SLC5A6, SLC6A12, SLC6A2, SLC7A10, SLC7A2, SLC7A5, SLCO3A1, SLCO4A1, SMAD9, SMIM14, SMPD1, SNCAIP, SNRK, SORD, SORL1, SOX21, SPAG17, SPATA13, SPATS2L, SPIRE2, SPP2, SPR, SQLE, SRD5A1, SREBF1, SSTR4, ST3GAL4, ST6GALNAC3, ST8SIA5, STAB2, STMN3, SULT1B1, SUPT3H, SYCE2, SYCP1, SYTL2, SZRD1, TAAR1, TAOK1, TBL3, TBX1, TCEA3, TCIRG1, TCN2, TDO2, TDRP, TEN1, TGIF1, THNSL1, THNSL2, THOP1, THPO, THRB, TIMD4, TIMP4, TJP3, TKFC, TM6SF1, TMEM106B, TMEM200C, TMEM229B, TMEM243, TMEM254, TMEM37, TMEM41A, TMEM41B, TMEM51, TMEM71, TMEM86A, TMEM97, TMEM98, TNFSF10, TNIK, TOR3A, TRIB1, TRIM14, TRIM9, TRPM1, TRPS1, TSKU, TSPAN12, TSPAN15, TTC32, TTR, TUFT1, TUSC3, TWSG1, TYSND1, UBAP1L, UGT2A1, UPB1, UPP2, UROC1, USP24, USP53, VCAN, VNN2, VSIG10L, VSNL1, VTN, WASF3, WDCP, WDFY2, XDH, XPNPEP2, XYLB, YDJC, ZBTB25, ZBTB46, ZC3H12D, ZEB2, ZFP92, ZNF423, ZNF646
Column: mmc8.xlsx-RMC-Unnamed_13

Genes (571): ABCA5, ABCD2, ABCG4, ABHD3, ABHD4, ACTR5, ADAMTSL2, ADGB, ADORA2B, AIFM3, ALK, AMH, ANKRD31, ANKRD42, ANLN, AOC3, AP5M1, ARG2, ARHGAP19, ARHGAP22, ARHGAP44, ARHGEF39, ARMC2, ARMC3, ASF1A, ASNSD1, ATOH8, AUH, AURKB, B3GNT7, B4GALNT4, BARD1, BATF, BBS12, BCDIN3D, BCO2, BIRC7, BORA, BRCA1, BRIP1, BSX, BUB1, BUB1B, C17orf113, C17orf58, C1QTNF12, C8orf48, CA10, CACNA1D, CACNA1E, CACNA1H, CAMSAP1, CAPRIN2, CASTOR1, CBLIF, CCDC14, CCDC148, CCDC77, CCNA2, CCNB1, CCNB3, CCNE2, CCNF, CCNJL, CCSAP, CCSER1, CD2, CD24, CD36, CD38, CD9, CDC20, CDC25A, CDC45, CDC6, CDC7, CDCA2, CDCA7, CDCP1, CDH3, CDK1, CDKN3, CDR2, CENPC, CENPE, CENPF, CENPH, CENPI, CENPK, CENPL, CENPM, CENPN, CENPO, CENPP, CENPW, CEP128, CEP135, CEP55, CEP57L1, CERKL, CFAP20DC, CFAP221, CFAP43, CFAP52, CFAP58, CFAP61, CFAP74, CFAP90, CFAP97, CFAP99, CHAF1A, CHGA, CHGB, CHRNA1, CHTF8, CIB2, CIMIP1, CIT, CKAP2, CKS1B, CLSPN, CNDP1, CNIH3, CNRIP1, COL17A1, COL9A3, COLQ, CPAP, CPEB1, CPLANE1, CSRNP3, CUBN, CYP11A1, CYP17A1, CYP3A4, DAPP1, DBF4, DCLRE1A, DCLRE1B, DENND1B, DEPDC1, DEPDC1B, DEPDC7, DHX57, DIAPH3, DISP1, DLGAP5, DNA2, DNAAF6, DNAH1, DNAH12, DNAH7, DNAI7, DNAJC11, DNAJC5, DNAJC9, DNMT3B, DOCK3, DOK5, DPEP2, DRC10, DRD4, DSCC1, DSTYK, DTX2, DUS2, DYNLT2, E2F2, E2F8, ECT2, EFCAB7, EFHC2, EIF4ENIF1, ELMOD1, EMB, EMG1, ENO4, EOMES, EPAS1, ERCC6L, ERI2, ESCO2, ESPL1, EXD1, EXTL1, EZH2, FAAP24, FAM110C, FAM171B, FANCA, FANCC, FANCE, FANCG, FANCI, FBXL15, FBXO15, FBXO25, FGD4, FHDC1, FIRRM, FKBP6, FNDC7, FOXM1, FRMD1, FRMD3, FSD1L, FTH1, FTO, FZD9, GALC, GALNT3, GAN, GAS2L3, GFI1, GFRA1, GINS1, GINS2, GMFB, GMNN, GNPDA2, GPER1, GPR158, GRAMD2A, GRHL1, GRID1, GRID2, GRIN2C, GRIP1, GSTT1, GTSE1, H1-8, HAT1, HAUS1, HAUS8, HELLS, HENMT1, HEPH, HEY2, HHIPL2, HJURP, HK3, HMMR, HOMER3, HRH3, HSD17B2, HTR4, IGF2BP1, IGF2BP3, IKZF2, IL15, ING2, INPP4B, INTS12, IQCH, IQCM, IRAG2, ITGB6, ITPR3, JAKMIP2, KATNIP, KCNIP4, KCNT1, KCTD7, KIF11, KIF15, KIF18A, KIF18B, KIF20A, KIF20B, KIF21B, KIF23, KIF24, KIF2C, KIF4B, KLF9, KLHL27, KLHL3, KLHL9, KNDC1, KNSTRN, KNTC1, KPNA2, KRT24, LAPTM4B, LIG1, LIPG, LNX1, LPP, LRRC7, LRRC73, LRRCC1, LRRN1, LZTS1, MAD2L1, MAD2L1BP, MAEL, MANEAL, MAP1LC3C, MAP3K21, MAPK11, MARCKSL1, MASTL, MCF2L2, MCM10, MCM2, MCM3, MCM4, MCM5, MCPH1, MCTP1, MDGA1, MEF2C, MEGF6, MEIKIN, MELK, METTL8, MFNG, MGAT4B, MGME1, MIPOL1, MIS18BP1, MKI67, MKRN3, MLLT3, MME, MMRN1, MPZL2, MRPS18C, MTA3, MTBP, MTFR2, MTHFD2, MUC1, MYBL2, MYOZ1, NACAD, NASP, NCAPD2, NCAPD3, NCAPG, NCAPH, NCAPH2, NDC80, NEIL3, NEK2, NEU2, NGB, NGFR, NPC1, NSG1, NUF2, NUFIP1, NUP35, NUSAP1, ODF2L, OGFOD3, ORC2, OXLD1, PABPC1L, PASK, PATL2, PBK, PCGF2, PCGF5, PCLAF, PCNX2, PDE12, PDE1B, PDE6B, PHACTR1, PIGN, PIK3AP1, PIP4P2, PLA1A, PLA2G2E, PLCH1, PLEK, PLEKHH1, PLIN3, PLK1, PLK3, PLK4, PNLDC1, POC5, POLE, POLN, POLR3A, PON1, POP4, PPARGC1B, PPEF1, PPP1R36, PPP1R9A, PPRC1, PRLHR, PROM1, PRR11, PTBP3, PTGDS, PTTG2, PYROXD1, RAB32, RACGAP1, RAD18, RAD51, RAD54B, RAD54L, RBBP7, RCSD1, RD3, RDH11, RDH5, RFC3, RFWD3, RIF1, RIMS1, RLN3, RO60, RORA, RRM2, RSKR, RSPH3, RTEL1, SAG, SAPCD2, SCD5, SCG3, SCRN1, SESN1, SFR1, SGO2, SGPP2, SH2D6, SH3TC2, SHCBP1, SHTN1, SKAP1, SLA2, SLBP, SLC1A6, SLC20A2, SLC22A15, SLC35F1, SLC35G1, SLC39A6, SLC9A7, SLITRK4, SMAP2, SMC2, SMC4, SMIM18, SMIM5, SNRNP48, SNX19, SNX24, SNX30, SNX5, SOCS2, SORCS3, SOWAHA, SPAG5, SPART, SPATA6, SPC25, SPDL1, SPECC1, SPINK2, SPNS2, SRXN1, SS18L1, ST6GAL1, STAR, STIL, STIM2, STK32A, STK35, STKLD1, STMN1, STN1, STXBP5L, SVOP, SYNC, SYT12, SYT14, SYT16, TAB1, TBC1D10A, TBXAS1, TCFL5, TCHP, TDP1, TDRD1, TDRKH, TEKT2, TENT5C, TERT, TFAP2C, TFCP2L1, TGDS, THBS4, THEM4, TICRR, TLCD5, TLL2, TMEM120A, TMEM130, TMEM132B, TMEM132D, TMEM171, TMEM184A, TMEM192, TMEM62, TNFRSF1A, TNFSF13B, TNIP2, TNN, TNS4, TOGARAM2, TOX3, TP63, TP73, TPCN2, TPTE, TPX2, TRAF3, TRAIP, TRIM36, TRIP13, TRPC7, TSEN54, TTBK2, TTC39A, TTC7B, TTK, TYMS, UBE2T, UBE2U, UBE3D, UCK2, UHRF1, ULK4, UNC5C, UNC79, UROS, USP37, USP43, VDAC1, VEGFA, VILL, VLDLR, VRK1, VRTN, WASF1, WDFY1, WDHD1, WDR25, WNT4, WNT8A, WRAP73, WSCD2, XKRX, XPA, XYLT1, ZAR1, ZAR1L, ZC2HC1C, ZGRF1, ZMAT3, ZNF831, ZPLD1, ZRANB3
Column: mmc8.xlsx-RMC-Unnamed_14

Genes (26): ANKRD29, ANXA1, ANXA2, B3GNT9, CALHM2, CAPN2, CHCHD6, CUX2, HAS2, NEK6, NMNAT1, PID1, PLEKHB2, S100A11, SEPTIN9, SLC9A1, SYBU, THY1, TLCD3A, TMEM119, TRPT1, TRPV2, TUSC3, TWIST2, UST, ZFPM1
Column: mmc9.xlsx-TBC-Unnamed_1; mmc9.xlsx-TBC-Unnamed_17

Genes (9): BCAM, CYP2C18, GPR146, HOMER3, MC5R, PODXL2, RHOF, TNFSF10, TRIM14
Column: mmc9.xlsx-TBC-Unnamed_3

Genes (19): ADD2, ANK1, CA2, CASP10, DMTN, GFI1B, H1-0, IRF1, JAK2, KEL, MFSD2B, MXD1, OTUD1, PDIK1L, RSAD2, SIRT1, SOX6, TAL1, TAP2
Column: mmc9.xlsx-TBC-Unnamed_4

Genes (10): ATAD3B, CLEC14A, ESAM, FAM110D, GBP1, IL7, P2RX7, SGK1, SOX13, WWTR1
Column: mmc9.xlsx-TBC-Unnamed_6; mmc9.xlsx-TBC-Unnamed_22

Genes (54): ACADS, ATP5F1B, ATP5F1C, ATP5F1D, ATP5MC1, ATP5MC3, ATP5MF, ATP5MG, ATP5MJ, ATP5MK, ATP5PB, ATP5PD, ATP5PF, ATP5PO, BCKDHA, CHCHD2, COQ9, COX4I1, COX5A, COX5B, COX6A1, COX6C, COX7B, COX7C, COXFA4, ETFDH, FH, FN3K, GFM1, GSTK1, HADHB, MTRFR, NDUFA10, NDUFAB1, NDUFB10, NDUFB5, NDUFB8, NDUFS2, NDUFS3, NDUFS7, NDUFS8, NDUFV1, NDUFV2, PHB2, RPP25, SDHB, SLC25A5, UQCR10, UQCR11, UQCRB, UQCRC2, UQCRFS1, UQCRHL, UQCRQ
Column: mmc9.xlsx-TBC-Unnamed_7; mmc9.xlsx-TBC-Unnamed_26

Genes (109): ABCC1, ABCC2, ACD, ACOX2, ACY1, ADH1C, ADK, AFMID, AGMAT, AHCY, AKR7A2, ALB, AMDHD1, AMT, APOA4, APOA5, APOB, APOC3, APOH, ATIC, AWAT1, BAAT, BKGD, C2, C6, CDK14, CFI, CLDN15, CREB3L3, CRYZ, CSAD, DCXR, DIO1, ELOVL6, EPHA3, ETNK2, F13B, F2, F5, FAH, FAM20A, FGA, FGB, FGG, FKBP8, FOLR3, GAMT, GART, GC, GGACT, GNMT, GORASP1, GPLD1, GSTZ1, HACL1, HAL, HMGCL, HMGCS2, HNF1A, HSD17B13, ITIH2, ITIH3, KHK, KLB, KNG1, MAMDC4, MASP2, MAT1A, MTCH2, MTHFD1, MTHFS, NADK2, NIPSNAP1, NIT2, NUDT5, PCK2, PECR, PEMT, PFKFB4, PHGDH, PPA2, PPAT, PRKACA, PRPS2, PSPH, QDPR, RDH8, RFK, SARDH, SCP2, SERPINC1, SERPIND1, SERPING1, SIGMAR1, SLC25A1, SLC25A10, SLC35E2B, SOD1, SPINK5, SPP2, SPR, TDO2, TGM1, TKFC, TMEM97, UPB1, VTN, XPNPEP2, ZBTB46
Column: mmc9.xlsx-TBC-Unnamed_10

Genes (16): AADAC, ADRA1B, APOA1, CEBPA, GREB1L, GUSB, MBP, PGAP4, PKP2, PLCXD1, PTGR1, RALY, SLC2A5, SLC38A7, SLC8B1, TAX1BP3
Column: mmc9.xlsx-TBC-Unnamed_11; mmc9.xlsx-TBC-Unnamed_24

Genes (9): CD164L2, GFRA2, INSIG2, MYO1B, PALMD, PLA1A, PON1, THRSP, XKRX
Column: mmc9.xlsx-TBC-Unnamed_12; mmc9.xlsx-TBC-Unnamed_23

Genes (8): CYP2C18, GPR146, HOMER3, MC5R, PODXL2, RHOF, TNFSF10, TRIM14
Column: mmc9.xlsx-TBC-Unnamed_13

Genes (54): ACOT7, ARL10, ARSJ, BCL2L14, BMERB1, C1orf198, CACNA1C, CARD19, CNR1, EAF2, EFCAB14, EPB41L1, FABP3, FILIP1, FXYD6, GBGT1, GPD1L, HDAC9, HPX, IL20RA, ITGA7, KCNJ2, KRTCAP3, LMCD1, LRRC8D, MAL2, MCOLN2, ME3, MLXIPL, NDRG4, NHERF1, NHSL1, ODAD4, OXCT1, PALLD, PALM2AKAP2, PEX11G, PGM5, PKIG, PYGL, RHPN2, RILPL1, SEC14L2, SEC61A1, SERPINF2, SLC1A6, SLC8A1, SSPN, SUCLA2, TACC2, TMEM74, TTLL7, VCL, WNK2
Column: mmc9.xlsx-TBC-Unnamed_14; mmc9.xlsx-TBC-Unnamed_28

Genes (36): ACSBG1, ATF4, BBS12, BICC1, CDR2L, CHPT1, CHST10, CIBAR1, CLMP, COL4A6, CTNNAL1, FAM184A, FGFR1, GPR162, GPX8, GSDME, KDELR3, KLHL36, LZTFL1, LZTS1, MIA2, PCYT2, PROC, RPS27L, SERPINH1, SLC16A5, SLC22A1, SLC3A1, SLC51A, SNAI2, ST3GAL4, STEAP2, TMBIM6, TSPAN17, UNC13C, ZNF516
Column: mmc9.xlsx-TBC-Unnamed_15

Genes (68): ADAMTS1, ADGRA2, AKAP12, ANO5, ANO6, APBB2, ARAP3, ARHGEF9, ATP1B3, BCAR3, CAPN11, CAV1, CAV2, CCDC80, CCM2L, CD200, CSPG4, DIPK2B, EFNB2, ELK3, EMP2, ENDOD1, EOGT, FAT4, FZD6, HDAC7, HOXB4, HYAL2, ITGB1, ITPRIPL2, LAMA4, LRRC8C, MAP3K3, MATN2, MEGF10, MEOX2, MID2, MMRN2, NOTCH1, NOVA1, NTN4, PCBD1, PCDH19, PDGFB, PDGFD, PDGFRB, PHLDB1, PLCB4, PLEKHG5, PLXDC2, POFUT4, PPFIBP1, PPP2R2B, PSAT1, PTPRM, RBMS3, RIPOR1, ROR2, RTN1, SDC3, SEMA6C, SLC25A21, ST8SIA4, TACC1, TGFBR3, THSD1, TRPC6, WSCD1
Column: mmc9.xlsx-TBC-Unnamed_16

Genes (12): ATP2C2, EEF1D, ELMOD1, EPHX2, GK2, GSTT1, LRP11, MYBL1, PIP4P2, RAI2, SEPTIN5, TTC7B
Column: mmc9.xlsx-TBC-Unnamed_18

Genes (52): BARD1, BRCA1, CCNB1, CCNF, CDC20, CDC25A, CDC45, CENPM, CEP41, CHTF8, CKAP2, DCK, DEPDC1, DNA2, DNAJC5, ERCC6L, ESPL1, FANCB, FEN1, FIRRM, FOXM1, GINS1, GINS2, GTSE1, HAUS1, HMMR, KIF18B, KIF2C, KNSTRN, KPNA2, LLGL1, MAD2L1, MASTL, MCM4, MTFR2, NCAPD2, NCAPG, NCAPG2, NCAPH, NUF2, NUSAP1, POC5, PTTG2, RACGAP1, RAD51, RFC3, SGO1, TICRR, TPX2, TRAIP, TRIP13, TYMS
Column: mmc9.xlsx-TBC-Unnamed_20

Genes (8): ADPRHL1, B3GALNT1, CCSER1, COQ10A, KCNK17, PM20D2, SGK3, SLC29A3
Column: mmc9.xlsx-TBC-Unnamed_21; mmc9.xlsx-TBC-Unnamed_29

Genes (36): ADGRG5, ARHGAP15, ASS1, CCR2, CD3E, CD48, CD83, CTSS, CYTH4, CYTIP, DOCK8, FES, GMIP, GPR65, IKZF3, IL2RG, INPP5D, INPPL1, ITGB2, LAPTM5, LCP1, LCP2, LY96, MICAL1, MYO1F, MYO1G, OMG, PIK3R5, PTK2B, PTPN7, PTPRC, RGS19, SH2D1A, SH3BP1, SPI1, UBASH3A
Column: mmc9.xlsx-TBC-Unnamed_25

Genes (31): ACTC1, ALDH1L2, ALPK3, APOBEC2, ASB12, ATP2A2, C10orf71, CACNB4, EEF1A2, ESRRB, FAM181A, FBXO40, KLHL23, MBTPS2, MLF1, MYBPC3, MYH15, MYH7B, MYL3, NPPA, PDE4DIP, PFKM, PLN, PTN, PYGB, RNF207, RRAGD, TPM4, TTN, USP28, ZNF106
Column: mmc9.xlsx-TBC-Unnamed_27

Paper: PMC11910141 (part 4 of 5)
